Paper: PMC10916983
Source: Rummagene, which extracts columns of genes from supplementary tables. Genes are given as human symbols even where the study used another organism, and not in the table's order.

Column: ALZ-20-954-s004.xlsx-IPA_TG_phago_vs_TG_non-phago-Table_S6_IPA_upstream_regulator_differentially_expressed_genes_of_phagocytic_vs_non-phagocytic_AD_microglia
Genes (260): MAX, PML, KDM5B, ZBTB17, ETS1, WT1, FOXO4, ID3, NCOA2, NFKBIA, CEBPA, FLI1, SIRT1, TEAD4, NFATC2, IFI16, H2AX, HDAC4, FOSL1, NPM1, ID2, ZFP36, ECSIT, BCL6, TSC22D3, SPIB, SOX18, CCDC62, STAT6, PDX1, GPS2, ETS2, ZBTB16, STAT4, ZBTB7B, ZMIZ2, CEBPD, STAT3, NCOA3, ZNF91, VHL, SQSTM1, KMT2D, MYCN, APBB1, HNF4A, NCOR2, E2F3, HIC1, RELA, TFE3, IRF8, TERF2, IRF3, FOXP3, PPARGC1A, CTCF, SP110, JUNB, RFX5, MAFK, CDKN2A, PBX1, ZFPM1, HIF3A, TP73, MYOD1, HMGA1, HAND1, ZFHX3, PIAS2, THRAP3, PAX3, JUN, ZNF202, SPI1, SIM1, FOXM1, MLXIPL, PRDM4, TFCP2, ATN1, SP3, MYRF, FOXO3, PLAG1, MYCBP, PAX5, FOXL2, TFAP2A, SMAD7, E2F1, CIITA, ATF4, YAP1, NOSTRIN, POU2F2, HOXC6, SMAD5, MAML1, MAFF, MITF, HLF, DLX4, USF2, ATF2, TCL1A, NKAP, MYB, DTX1, IKZF1, HOXA9, CITED4, VDR, TAF5, MTPN, NFAT5, SATB1, HTT, HNRNPK, HDAC1, EAF2, CREM, CREBBP, HDAC2, TP53, ARNT, POU5F1, KLF2, NKX2-5, CEBPB, NEUROG1, SPZ1, NCOA4, TCF7L2, CREB1, MRTFB, GPBP1, TSHZ3, SIN3B, NFKB2, FOS, ING1, TAF10, EP300, HOXC8, GFI1, VAV1, SMAD3, STAT5A, RRP1B, SMYD1, CCND1, KHDRBS1, FEM1A, NFKB1, WBP2, TAF1, ELL2, SP1, IRF4, EGR2, NKX2-3, SMARCE1, ATF3, TFAP2C, ETV5, MED13, MLX, SOX4, MAFB, NOCT, IKZF2, TCF4, ERG, NCOA1, ZIC1, NKX3-1, YY1, CBFB, TCF3, HTATIP2, BACH2, CITED2, ZEB2, GLI1, TLE1, SMARCA4, NIBAN2, ZNF687, STAT5B, PPARGC1B, CLOCK, ETV1, EGR1, ASCL2, MYT1, NFE2L2, KLF4, BCOR, PTTG1, HIF1A, NFYA, SRF, HMGB1, ATF1, TFEB, IKZF3, TBX21, RBPJ, NOTCH1, EPAS1, FOXO1, NUPR1, MZF1, GTF2B, BARHL2, SREBF1, MYC, MYBL1, ATOH1, JUND, SOX2, KEAP1, RUNX3, SP4, ISX, HLX, DRAP1, SREBF2, NEUROD6, ALYREF, CNBP, HES3, CALCOCO1, HEXIM1, CTNNB1, MDM2, HOXA3, ETV4, HOXA10, STAT1, GATA4, KLF3, KDM5A, ZBTB48, HHEX, GATA1, TWIST1, MLXIP, SMAD2, HNRNPD, SIAH2, TEAD2, ARNT2, TBP, RUNX1, DDIT3, HOXA7, ZNF140

Column: ALZ-20-954-s004.xlsx-IPA_TG_non-phago_vs_WT-2_IPA_upstream_regulator_differentially_expressed_genes_of_non-phagocytic_AD_microglia_vs_wild-type_microglia
Genes (5): GATA3, HIF1A, ARNT2, SIM1, EPAS1
